Paper: PMC7171138
Gene lists read by software from the paper's tables and supplementary files (Rummagene). Names were converted to human gene symbols, whatever the organism studied; row order is not kept.

Column: 41467_2020_15426_MOESM4_ESM.xlsx-Sheet1-Genes
Caption: LNCaP cell line, the CDX and CDX-derived cell line. Unsupervised hierarchical clustering of the **1**  Supplementary Data 1
Genes (249): TRIM9, APC, FHIT, UCP2, CREBRF, SIX1, HOXC8, SFRP2, SERP1, CCDC88A, CREB3L3, WNT2B, KLK2, MTCL3, ACSL3, E2F4, HOXC11, WNT11, HOXC6, CYLD, FOLH1, PLP2, FZD7, SLC39A6, NCAM2, MMP2, AIDA, E2F2, PROX1, CCN4, INPP4B, LRP5, WNT10A, ELL2, SFRP5, TP53, CENPN, EFNA4, WLS, FOXA1, TLE4, FKBP5, CHGA, CREBL2, PGM3, HERPUD1, SEZ6, EVPL, WNT1, SETD2, PEG10, SFRP1, CKAP2, ETV5, PTEN, TBC1D9B, MPHOSPH9, PHF12, PDX1, GNMT, AR, TIMP1, RIPK2, CHD7, MYC, JAKMIP2, DEK, AMD1, MAN1A1, BCL2, CWH43, AKT2, COPB2, APLP2, ENTPD5, SYT11, E2F5, PIK3R3, CTNNB1, AKT3, TMEM184C, TLE3, CDK12, CREB3L2, NAALADL2, TSC1, PIEZO1, AMER1, CREB3, LRP6, MAPKAPK3, TCF7L1, CDKN2A, DKK4, SOX2, FOXA2, WNT8B, HOXB13, FZD6, PMEPA1, BRINP1, APC2, ZBTB10, SPDEF, WNT10B, GMPR, TMEM87A, EZH2, ZNRF3, RBBP6, WNT2, SPON2, SYP, C1orf116, RAF1, ARHGAP8, TSC2, IVNS1ABP, MAPRE2, CREB5, WIF1, NEDD4L, RAB27B, ATM, NUP93, JAG1, NKX3-1, RGS7, CREB3L1, DEPTOR, FZD10, FZD2, SEC11C, NKD1, E2F8, CREB3L4, CEP192, WNT9A, CREBZF, CD200, YIPF6, WNT7B, MED28, RGS10, DKK1, ABCC4, DKK3, GATA2, STEAP1, MLH1, NCAM1, BRCA2, WNT5B, NDRG1, PRR5-ARHGAP8, PAX8, MMP9, WNT6, TLE2, TCF7, SLC45A3, CRTC3, OPHN1, FZD4, ASCL1, AXIN2, RHEB, WNT3, FZD8, PIK3R2, PPP2R1A, HOXC4, POU3F2, MYCL, ASXL3, SCG3, SLC10A7, HRAS, UPK2, SFRP4, WNT9B, AAK1, E2F6, FZD3, MIA3, SEMA3A, CROT, E2F7, CAMKK2, MSH2, RNF43, CCND1, RDH11, NRSN1, RICTOR, KLK3, EAF2, RUNX1, LMAN1L, FZD5, SLC30A4, WNT4, E2F3, FZD9, GNAO1, CRTC2, REST, GPX2, STEAP2, AXIN1, TENM3, PAX5, TCF7L2, GLRA2, WNT5A, KCNB2, GSK3B, AKT1, TLE1, CCN5, EPHA7, RAD51, SLC25A37, STAT3, CAND2, RFX6, KLK4, MEIS2, CIITA, SBDS, ADAM7, KIAA0408, PCSK1, EPN3, HOXC5, IDH1, RB1, HERC3, CREB1, RPTOR, CRTC1, PSCA, STK11, SOX4, BRAF, ENO2, MLH3, TMPRSS2, FZD1

Column: 41467_2020_15426_MOESM5_ESM.xlsx-All_mut_PTs-Gene_Name
Caption: Figs. 5A, B. CTC pools exhibited FPR values ranging from 7 per Mb to **2**  Supplementary Data 2
Genes (88): GP6, TACO1, ASPM, SLC31A2, SIRPG, KRT25, HADHA, FHIP1A, MMP17, HIF1AN, UBR2, SOX3, IZUMO3, SERINC1, DYNC1H1, FOXA1, SPAG17, PNLIP, GSX1, TET2, LRP1B, OR8U3, TMC2, FBXO43, CMYA5, ACAP1, SMARCC1, GLRX5, PCDHB2, CEP350, HLA-A, ZCCHC14, ADGRV1, HSPA9, KANSL2, TNFRSF11B, E2F4, RGSL1, OR9I1, TEKT5, DSCAML1, USP37, MTRF1, MBD6, GMPS, SLC26A3, COL28A1, RBM27, APCS, ZNF682, MUC16, LZTS1, PLA2G1B, ZNF836, FAM110C, CDAN1, ICAM5, ASCL1, SORL1, FAM135B, UBQLN2, ZNF676, ZC3H15, HECTD4, MERTK, RAB3A, ANKRD28, ZNF843, KLF12, CYP2U1, SLC15A5, GPATCH1, FUBP3, RNF144A, PRKD3, THAP11, SLC17A4, SKIC3, F5, SEMG2, CNTNAP2, ADGRB1, DNAH17, PAPLN, HNRNPCL2, ABCA6, TXNDC9, ELOVL4

Column: 41467_2020_15426_MOESM5_ESM.xlsx-All_mut_PTs-CGC_Gene_Symbol
Caption: Figs. 5A, B. CTC pools exhibited FPR values ranging from 7 per Mb to **2**  Supplementary Data 2
Genes (12): ZFHX3, DDX3X, TP53, FOXA1, LRP1B, KAT6B, TET2, HLA-A, TSC1, NF1, PRDM16, JAK1

Column: 41467_2020_15426_MOESM5_ESM.xlsx-All_mut_PTs-CGI_gene
Caption: Figs. 5A, B. CTC pools exhibited FPR values ranging from 7 per Mb to **2**  Supplementary Data 2
Genes (167): CDAN1, ZNF843, SLC31A2, KCNMA1, SLC24A1, MTRF1, CHUK, CCDC83, KRT25, SORL1, NEB, RYR3, RNF144A, UBQLN2, KANSL2, SAXO1, SLCO6A1, DPH5, FRMD8, CCN6, SOX3, TACO1, COMT, REV1, TMCO1, ZC3H15, ADCYAP1R1, ADGRB1, TEKT5, LZTS1, SLC15A5, FOXA1, APCS, TBC1D5, DNAH17, RALGPS1, PHF7, MBD6, RBM27, BRD8, ASCL1, SIRPG, SPAG17, PUM2, AMER3, GALNS, TP53, PRDM16, SKIC3, CD83, THAP11, C2CD5, SIGLEC6, MUC16, PEX11G, MCRS1, RBM47, RAB3A, SCN1A, ASPM, UBR2, ABCA6, SIN3B, RFX3, FHIP1A, CLEC4M, FUBP3, MMP17, HLA-A, TCERG1, FHL5, GPATCH1, CNOT2, CMYA5, GSX1, TNFRSF11B, FAM135B, GLRX5, TSC1, RND3, VAV1, DDX3X, HADHA, LRP1B, GMPS, IZUMO3, CEP350, PAPLN, JAKMIP1, RBM12, GSPT1, PNLIP, ZFHX3, ARHGEF28, SLC45A4, ZCCHC14, PCDH10, RSPO4, GP6, ZNF836, MTHFD1L, CNTNAP2, TMEM71, ACAP1, HIF1AN, RGSL1, CDCA2, USP37, ICAM2, CYP2U1, DPYSL5, DSCAML1, HSPA9, ADGRV1, FBXO43, STXBP5L, NPNT, ICAM5, PCDHB2, NF1, ZNF682, CIZ1, ASAP3, JAK1, TXNDC9, SMARCC1, KAT6B, TRIM2, DYNC1H1, RPS6KA5, PLA2R1, HECTD4, RGS22, ELOVL4, LAMA2, ZNF676, TMC2, CPVL, DMTN, ATN1, KLF12, SYNDIG1, E2F4, BNIPL, SLC13A1, DMD, SLC26A9, COL28A1, SLC26A3, PRKD3, PNPLA1, DDC, PLA2G1B, OR8U3, SERINC1, TUT4, RAPGEF6, PPP1R21, SLC17A4, MERTK, FAM110C, TET2, ANKRD28, SEMG2, AP3M1, CARD9, F5

Column: 41467_2020_15426_MOESM5_ESM.xlsx-Mut_PTs-CTCs-CDX-CL-Gene_Name
Caption: Figs. 5A, B. CTC pools exhibited FPR values ranging from 7 per Mb to **2**  Supplementary Data 2
Genes (17): COL28A1, LRP1B, PCDHB2, PAPLN, MERTK, DSCAML1, DNAH17, CYP2U1, SLC15A5, TMC2, UBQLN2, ADGRB1, ZNF843, PLA2G1B, KRT25, APCS, FUBP3

Column: 41467_2020_15426_MOESM5_ESM.xlsx-Mut_PTs-CTCs-CDX-CL-CGI_gene
Caption: Figs. 5A, B. CTC pools exhibited FPR values ranging from 7 per Mb to **2**  Supplementary Data 2
Genes (32): FUBP3, PCDHB2, ARHGEF28, COL28A1, SYNDIG1, RSPO4, ZNF843, PNPLA1, SAXO1, TP53, MERTK, PLA2G1B, FRMD8, APCS, PLA2R1, DSCAML1, TMC2, LRP1B, ADGRB1, MCRS1, TMEM71, PAPLN, NF1, KRT25, PPP1R21, RALGPS1, UBQLN2, SLC45A4, TMCO1, CYP2U1, SLC15A5, DNAH17

Column: 41467_2020_15426_MOESM5_ESM.xlsx-Only_mut_in_PTs-CGC_Gene_Symbol
Caption: Figs. 5A, B. CTC pools exhibited FPR values ranging from 7 per Mb to **2**  Supplementary Data 2
Genes (9): KAT6B, HLA-A, JAK1, TET2, PRDM16, TSC1, FOXA1, ZFHX3, DDX3X

Column: 41467_2020_15426_MOESM5_ESM.xlsx-Only_mut_in_PTs-CGI_gene
Caption: Figs. 5A, B. CTC pools exhibited FPR values ranging from 7 per Mb to **2**  Supplementary Data 2
Genes (135): KANSL2, DPH5, JAK1, SORL1, MBD6, LZTS1, ZCCHC14, SIGLEC6, RAB3A, CLEC4M, PRDM16, HIF1AN, CDCA2, FAM110C, OR8U3, BNIPL, DMD, SAXO1, SPAG17, MMP17, DYNC1H1, RNF144A, HECTD4, ANKRD28, PRKD3, CCN6, GPATCH1, TXNDC9, RND3, SLC31A2, KCNMA1, HSPA9, SLCO6A1, ZNF676, ABCA6, FHL5, TACO1, TBC1D5, AP3M1, ASCL1, F5, CCDC83, ZC3H15, BRD8, CHUK, PHF7, SMARCC1, SIN3B, TET2, SKIC3, MTHFD1L, ADGRV1, COMT, ADCYAP1R1, DMTN, FBXO43, TNFRSF11B, REV1, SLC26A9, ASAP3, GALNS, TUT4, TSC1, C2CD5, CIZ1, DPYSL5, GLRX5, RYR3, SLC26A3, SIRPG, SLC13A1, MUC16, E2F4, RBM47, FHIP1A, ZFHX3, GSX1, THAP11, ELOVL4, HLA-A, RAPGEF6, CMYA5, KLF12, JAKMIP1, USP37, CDAN1, CEP350, GSPT1, CPVL, SOX3, RBM27, CNTNAP2, RGS22, ACAP1, NEB, ATN1, TCERG1, FAM135B, ZNF682, ASPM, PNLIP, STXBP5L, KAT6B, VAV1, GP6, RGSL1, CARD9, PUM2, RFX3, LAMA2, CD83, PEX11G, TRIM2, GMPS, SEMG2, ICAM5, IZUMO3, ZNF836, FOXA1, UBR2, SERINC1, ICAM2, DDX3X, TEKT5, RBM12, PCDH10, SLC17A4, RPS6KA5, AMER3, MTRF1, CNOT2, HADHA, NPNT, DDC, SLC24A1

Column: 41467_2020_15426_MOESM5_ESM.xlsx-All_mut_CDX-Gene_Name
Caption: Figs. 5A, B. CTC pools exhibited FPR values ranging from 7 per Mb to **2**  Supplementary Data 2
Genes (42): PAPLN, ZIC1, ADGRF4, MBTD1, SLC9C2, ZNF594, TREX2, PNMA8B, CYP2U1, PCDHB2, ZNF843, ZNF536, UBQLN2, MAP1A, KRTAP26-1, PCBP1, PLA2G1B, LRP1B, VEGFC, MERTK, PPP1R3A, PDE4B, ATP1A2, FUBP3, COL28A1, B4GALNT4, KRT25, ADGRB1, DNAH17, APCS, ZIC5, PPID, TEAD1, HSD17B6, MYH3, C1R, TMC2, ZNF99, DSCAML1, GALNT17, CDS2, SLC15A5

Column: 41467_2020_15426_MOESM5_ESM.xlsx-All_mut_CDX-CGC_Gene_Symbol
Caption: Figs. 5A, B. CTC pools exhibited FPR values ranging from 7 per Mb to **2**  Supplementary Data 2
Genes (5): LRP1B, TERT, FANCD2, NF1, TP53

Column: 41467_2020_15426_MOESM5_ESM.xlsx-All_mut_CDX-CGI_gene
Caption: Figs. 5A, B. CTC pools exhibited FPR values ranging from 7 per Mb to **2**  Supplementary Data 2
Genes (77): ZNF594, MBNL3, HSD17B6, SHOC2, PCBP1, ADGRB1, RALGPS1, C8B, TMC2, MCRS1, PSG4, CYP2U1, KRTAP26-1, SYNDIG1, ZIC1, PDE4B, MAP1A, PCDHB2, ATP1A2, CD244, ATP11A, ZNF536, PPID, APCS, TFRC, MAN2B2, EOGT, PDE8B, VEGFC, PAPLN, SLC45A4, B4GALNT4, TMCO1, C1R, SLC19A1, MERTK, PPP1R3A, RSPO4, CNOT1, MYH3, SLC9C2, COL28A1, HARS1, PNPLA1, GALNT17, PXYLP1, CDS2, PLA2G1B, NFATC3, ZNF99, ZNF843, TP53, ARHGEF28, ADGRF4, NF1, SAXO1, KRT25, ACBD5, CACNA1H, MBTD1, DSCAML1, TMEM71, DNAH17, FUBP3, TREX2, SLC6A6, ZIC5, UBQLN2, PPP1R21, TEAD1, ARPP21, FRMD8, TERT, FANCD2, SLC15A5, PLA2R1, LRP1B

Column: 41467_2020_15426_MOESM5_ESM.xlsx-Mut_CDX-CTCs-CL-Absent_from_PTs-CGI_gene
Caption: Figs. 5A, B. CTC pools exhibited FPR values ranging from 7 per Mb to **2**  Supplementary Data 2
Genes (11): ADGRF4, ATP11A, TEAD1, MBNL3, ACBD5, TFRC, C8B, MYH3, SHOC2, HARS1, ZNF594

Column: 41467_2020_15426_MOESM5_ESM.xlsx-Mut_CDX-CL-Gene_Name
Caption: Figs. 5A, B. CTC pools exhibited FPR values ranging from 7 per Mb to **2**  Supplementary Data 2
Genes (21): PCBP1, ZIC1, GALNT17, PDE4B, MAP1A, KRTAP26-1, ZNF536, ATP1A2, VEGFC, PPP1R3A, MBTD1, C1R, PNMA8B, ZIC5, TREX2, CDS2, ZNF99, PPID, SLC9C2, HSD17B6, B4GALNT4

Column: 41467_2020_15426_MOESM5_ESM.xlsx-Mut_CDX-CL-CGI_gene
Caption: Figs. 5A, B. CTC pools exhibited FPR values ranging from 7 per Mb to **2**  Supplementary Data 2
Genes (34): ARPP21, ZIC5, FANCD2, PCBP1, PSG4, MBTD1, TREX2, PPID, MAP1A, TERT, CD244, EOGT, GALNT17, SLC19A1, SLC6A6, ATP1A2, B4GALNT4, HSD17B6, MAN2B2, ZIC1, CACNA1H, PDE4B, ZNF99, ZNF536, NFATC3, C1R, PDE8B, VEGFC, KRTAP26-1, CNOT1, PPP1R3A, SLC9C2, PXYLP1, CDS2

Column: 41467_2020_15426_MOESM5_ESM.xlsx-CTCs-CDX-CL-With_or_without_PTs-CGI_gene
Caption: Figs. 5A, B. CTC pools exhibited FPR values ranging from 7 per Mb to **2**  Supplementary Data 2
Genes (43): ZNF594, SYNDIG1, PNPLA1, MYH3, HARS1, TMEM71, MCRS1, C8B, UBQLN2, ATP11A, TMCO1, MBNL3, RSPO4, ADGRF4, TP53, LRP1B, SHOC2, KRT25, TEAD1, PCDHB2, TFRC, TMC2, PAPLN, PLA2G1B, PLA2R1, ARHGEF28, ZNF843, RALGPS1, NF1, CYP2U1, ACBD5, FUBP3, SLC45A4, ADGRB1, SAXO1, DSCAML1, COL28A1, FRMD8, DNAH17, MERTK, SLC15A5, APCS, PPP1R21

Column: 41467_2020_15426_MOESM5_ESM.xlsx-Mut_in_at_least_2_CTCs-Gene_Name
Caption: Figs. 5A, B. CTC pools exhibited FPR values ranging from 7 per Mb to **2**  Supplementary Data 2
Genes (29): TTLL9, APCS, TEAD1, MYH3, TMC2, FUBP3, CDH19, HHATL, SH3BP4, COL28A1, TELO2, MYRFL, ZNF574, DSCAML1, APOA2, KNTC1, DNAH17, DNAH9, KRT34, ADGRF4, ZNF594, PLA2G1B, ZC3H12B, SLC15A5, KRT25, BRINP1, PRICKLE2, SPATA46, ZNF843

Column: 41467_2020_15426_MOESM5_ESM.xlsx-Mut_in_at_least_2_CTCs-CGI_gene
Caption: Figs. 5A, B. CTC pools exhibited FPR values ranging from 7 per Mb to **2**  Supplementary Data 2
Genes (51): HHATL, DSCAML1, HARS1, ZNF843, TMC2, TP53, ADGRF4, ADNP, ACBD5, PCLO, TMCO1, ZNF594, ZNF574, CHRM2, MYH3, ABCC5, COL28A1, SHOC2, FUBP3, TEAD1, PNPLA1, MCRS1, SAXO1, PRICKLE2, SCN1A, SYNDIG1, KRT34, ARHGEF28, CCN4, SLC15A5, DNAH9, PLA2G1B, KNTC1, COBLL1, NF1, TELO2, SLFN11, SPATA46, TTLL9, FASTKD2, DNAH17, SH3BP4, EPCIP, CEPT1, APCS, ZC3H12B, BEND5, KRT25, MYRFL, APOA2, CDH19

Column: 41467_2020_15426_MOESM5_ESM.xlsx-In_at_least_1_CTC-At_least_1_PT-Gene_Name
Caption: Figs. 5A, B. CTC pools exhibited FPR values ranging from 7 per Mb to **2**  Supplementary Data 2
Genes (15): ADGRB1, TMC2, MERTK, PCDHB2, COL28A1, DSCAML1, FUBP3, SLC15A5, KRT25, PLA2G1B, DNAH17, UBQLN2, APCS, ZNF843, PAPLN

Column: 41467_2020_15426_MOESM5_ESM.xlsx-In_at_least_1_CTC-At_least_1_PT-CGI_gene
Caption: Figs. 5A, B. CTC pools exhibited FPR values ranging from 7 per Mb to **2**  Supplementary Data 2
Genes (25): COL28A1, PCDHB2, NF1, PLA2G1B, ZNF843, SYNDIG1, ARHGEF28, TMC2, MCRS1, MERTK, SLC15A5, SAXO1, DSCAML1, SCN1A, PNPLA1, UBQLN2, ADGRB1, PAPLN, TMCO1, KRT25, TP53, TMEM71, FUBP3, APCS, DNAH17

Column: 41467_2020_15426_MOESM5_ESM.xlsx-In_at_least_1_CTC_and_CDX-CL-Gene_Name
Caption: Figs. 5A, B. CTC pools exhibited FPR values ranging from 7 per Mb to **2**  Supplementary Data 2
Genes (19): DNAH17, TEAD1, ADGRF4, FUBP3, COL28A1, KRT25, ADGRB1, UBQLN2, MYH3, PCDHB2, PLA2G1B, TMC2, ZNF594, ZNF843, DSCAML1, MERTK, SLC15A5, PAPLN, APCS

Column: 41467_2020_15426_MOESM5_ESM.xlsx-In_at_least_1_CTC_and_CDX-CL-CGI_gene
Caption: Figs. 5A, B. CTC pools exhibited FPR values ranging from 7 per Mb to **2**  Supplementary Data 2
Genes (35): SYNDIG1, ADGRB1, TMCO1, TMEM71, TFRC, SAXO1, COL28A1, MBNL3, TEAD1, ACBD5, PNPLA1, ZNF843, ARHGEF28, ATP11A, PCDHB2, DNAH17, APCS, C8B, HARS1, DSCAML1, FUBP3, ZNF594, MERTK, KRT25, TP53, SHOC2, PAPLN, TMC2, MCRS1, ADGRF4, SLC15A5, MYH3, NF1, PLA2G1B, UBQLN2

Column: 41467_2020_15426_MOESM5_ESM.xlsx-62_High-confidence_SNV_INDELs-Gene_Name
Caption: Figs. 5A, B. CTC pools exhibited FPR values ranging from 7 per Mb to **2**  Supplementary Data 2
Genes (34): ADGRB1, MYH3, UBQLN2, TELO2, ZC3H12B, PAPLN, DNAH17, TEAD1, BRINP1, ZNF843, COL28A1, PLA2G1B, SLC15A5, SPATA46, KRT34, FUBP3, ZNF594, PRICKLE2, CDH19, TTLL9, KNTC1, HHATL, APCS, ZNF574, DNAH9, ADGRF4, APOA2, TMC2, SH3BP4, DSCAML1, MYRFL, KRT25, MERTK, PCDHB2

Column: 41467_2020_15426_MOESM5_ESM.xlsx-62_High-confidence_SNV_INDELs-CGI_gene
Caption: Figs. 5A, B. CTC pools exhibited FPR values ranging from 7 per Mb to **2**  Supplementary Data 2
Genes (61): PCDHB2, ADNP, ACBD5, FASTKD2, DSCAML1, PAPLN, DNAH9, ZNF843, HHATL, TMCO1, TEAD1, TP53, FUBP3, ADGRB1, C8B, APCS, PRICKLE2, KRT25, KNTC1, CHRM2, ZC3H12B, PLA2G1B, UBQLN2, PNPLA1, ARHGEF28, SHOC2, ATP11A, TTLL9, DNAH17, BEND5, TMEM71, KRT34, TELO2, HARS1, SLC15A5, TFRC, APOA2, EPCIP, SAXO1, MCRS1, NF1, ZNF594, SLFN11, SCN1A, ZNF574, MYRFL, SYNDIG1, SPATA46, COL28A1, CCN4, ABCC5, COBLL1, SH3BP4, CEPT1, CDH19, PCLO, MBNL3, MERTK, MYH3, TMC2, ADGRF4
